Paper: PMC6549555
Gene lists read by software from the paper's tables and supplementary files (Rummagene). Names were converted to human gene symbols, whatever the organism studied; row order is not kept.

Column: supp_mcs.a004101_Supplemental_Table_S1.xlsx-Filtered_Recessive_Variants-genes
Caption: Supplemental Material
Genes (6): ADGRA2 LSM1 MPDZ RAB11FIP1 VWF WFS1
